Gene lists read by software from the paper's tables and supplementary files (Rummagene). Names were converted to human gene symbols, whatever the organism studied; row order is not kept.

Genes (7): ACAN, MMP9, GAPDH, MMP13, ADAMTS4, COL2A1, ADAMTS5
Column: 1672-9145-2024-56-5-776.nxml--Gene

Paper: PMC11187486
